Paper: PMC1360102
Source: Rummagene, which extracts columns of genes from supplementary tables. Genes are given as human symbols even where the study used another organism, and not in the table's order.

Column: 1471-2407-6-12.nxml--SYMBOL
Caption: Cells grown on plastic expressed 4**2**  Hypervariable genes commonly expressed between Matrigel and SISgelPMS1AKT1OAS1CDC2G22P1IL10HNRPKFUBP3ADCYAP1R1CDKN1CARHCRALBHLA-CMGC17301TGFB1SERPINB2IL1BCASP10CTNNA1CDKN1ASPINT2DAB2PDGFBWNT8BITGA7XRCC5CBX5KRT8TIMP2LY64ELF1IFNA10TRIM26
Genes (31): ADCYAP1R1, AKT1, CASP10, CBX5, CD180, CDKN1A, CDKN1C, CTNNA1, DAB2, ELF1, FUBP3, HLA-C, HNRNPK, IFNA10, IL10, IL1B, ITGA7, KRT8, OAS1, PDGFB, PMS1, RALB, RHOC, SERPINB2, SPINT2, TGFB1, TIMP2, TRIM26, WNT8B, XRCC5, XRCC6
